Gene lists read by software from the paper's tables and supplementary files (Rummagene). Names were converted to human gene symbols, whatever the organism studied; row order is not kept.

Genes (6): CEP95, KLHL5, MORN1, MYO16, PIEZO1, PTS
Column: AHG-86-195-s005.xlsx-Sheet1-Unnamed_10
Caption: variants carried by the six genes are all missense mutations except for CEP95 (Table **S4**)  Table S4. Annotation of functional variants detected by association tests  Click here for additional data file

Paper: PMC9313800
